Paper: PMC5829055
Source: Rummagene, which extracts columns of genes from supplementary tables. Genes are given as human symbols even where the study used another organism, and not in the table's order.

Column: fonc-08-00039.nxml--Enzyme
Caption: The preferred sites for fucosylation differ substantially between FUTs (2**1**)  Overview of Lewis antigen-synthesizing fucosyltransferases (FUTs) and their known implications in cancerFUT1FUT2FUT3FUT4FUT5FUT6FUT7FUT8FUT9
Genes (9): FUT7, FUT9, FUT1, FUT3, FUT5, FUT2, FUT6, FUT4, FUT8
